Source: Rummagene, which extracts columns of genes from supplementary tables. Genes are given as human symbols even where the study used another organism, and not in the table's order.

Genes (8): ACTB, GAPDH, HPRT1, IL17A, IL23A, ITGAM, NOS2, TNF
Column: 42003_2025_9123_MOESM1_ESM.pdf-4-Unnamed_1

Paper: PMC12663217
